Paper: PMC12511567
Gene lists read by software from the paper's tables and supplementary files (Rummagene). Names were converted to human gene symbols, whatever the organism studied; row order is not kept.

Column: 41467_2025_64777_MOESM1_ESM.pdf-24-Protein
Genes (8): MARCHF6, RNF139, UBE2J1, UBE2G2, SQLE, UBE2J2, AUP1, RNF145
